Paper: PMC5699827 (part 2 of 2)
Source: Rummagene, which extracts columns of genes from supplementary tables. Genes are given as human symbols even where the study used another organism, and not in the table's order.

Column: pgen.1007087.s011.xlsx-GISTIC-Unnamed_82
Genes (18): REXO2, NUBP2, SLC25A44, ZNF441, RSPH10B2, KRTAP4-5, NOL9, CNST, MUC4, ZFPL1, NDOR1, ATP8B3, EPB41L2, CDK18, ADCK5, SRPRA, POU2F3, WFDC13

Column: pgen.1007087.s011.xlsx-GISTIC-Unnamed_83
Genes (17): HINFP, ZNF491, PFKFB2, MYLK, ST14, ARHGEF11, EPHA7, POU5F1B, KRTAP4-3, PLD5, DIRAS1, PHPT1, ZNF263, WFDC11, FOSL1, TSNARE1, TARS3

Column: pgen.1007087.s011.xlsx-GISTIC-Unnamed_84
Genes (19): UBAP2L, PIGR, REXO2, KRTAP4-2, OR8B8, SPMIP3, TRAP1, EYA4, MRPS18B, TAGLN, LRRC28, ZNF440, MAPK15, ZNF555, NCK1, WFDC9, CTSF, ANAPC2, MORN1

Column: pgen.1007087.s011.xlsx-GISTIC-Unnamed_85
Genes (19): BANF1, KRTAP3-3, GPR157, PIK3C2B, WFDC10B, OR8G1, ESR1, CBARP, AGBL1, SWSAP1, RBAK-RBAKDN, TECTA, MSLN, C6orf15, DPP7, NDUFB4, OR2T6, ZNF707, DENND4B

Column: pgen.1007087.s011.xlsx-GISTIC-Unnamed_86
Genes (15): F13A1, PKP1, OR8B8, SCAMP3, THY1, CCDC159, STUB1, RPS6KA4, TIMM8B, NDUFB5, POLR1H, KRTAP2-4, SPSB1, OBP2B, ASB7

Column: pgen.1007087.s011.xlsx-GISTIC-Unnamed_87
Genes (17): HAX1, HSPB9, OR8B2, SPINT4, SACK1H, LYSMD4, TRPC6, MRPL28, OR8G1, FABP7, ADAMTSL5, CATSPERE, AIP, OBP2A, PLXNA2, OPA1, CPTP

Column: pgen.1007087.s011.xlsx-GISTIC-Unnamed_88
Genes (16): TMPRSS9, PGBD2, SIDT2, PPP2R5A, OR8B2, NT5C3B, SYT7, MRPS2, TBL3, UPK2, ZNF560, TAS1R1, PGPEP1L, CCHCR1, CLDN11, FANCE

Column: pgen.1007087.s011.xlsx-GISTIC-Unnamed_89
Genes (16): SPC24, OR2L13, NDUFS7, SART1, ACAD8, RNPS1, P2RY1, EGFL7, TRAPPC4, PMVK, ZBTB16, OR4F16, GJD3, PRELP, APOM, FKBP5

Column: pgen.1007087.s011.xlsx-GISTIC-Unnamed_90
Genes (16): PROX1, PEAK3, PAK2, PRSS21, FOXF2, CCNL2, ENTREP3, OR14A16, BTNL2, KRT222, FBXW5, ZNF202, SPA17, B3GAT1, ZNF558, FIBP

Column: pgen.1007087.s011.xlsx-GISTIC-Unnamed_91
Genes (18): DCPS, ESPN, HAPLN3, ONECUT3, IFT38, KRT40, TRIM39, PCCB, PMF1-BGLAP, CUL5, PSEN2, FOXC1, ZNF846, MTA2, TOR4A, NES, HNRNPU, FXYD6

Column: pgen.1007087.s011.xlsx-GISTIC-Unnamed_92
Genes (16): FOXO3, BARX2, TAS1R3, PTPN7, PCYT1A, VARS2, EXD3, MAPK8IP3, MEX3D, SIAE, MESP2, ZBTB44, ZFP41, JTB, OR7D2, VN1R5

Column: pgen.1007087.s011.xlsx-GISTIC-Unnamed_93
Genes (16): MGRN1, ZNF433, WIPF2, PTPN14, LSM2, JRKL, PFN2, SLC27A3, GPIHBP1, PRSS57, ATAD3B, C11orf71, THYN1, RABL6, SPATS1, FRK

Column: pgen.1007087.s011.xlsx-GISTIC-Unnamed_94
Genes (15): PMF1, PTPRC, NRBP2, FUCA2, DDX25, PLEKHN1, ROBO4, SERPINI1, INPP5E, ZPR1, ZNF627, LINGO3, C6orf47, TPSD1, KRT25

Column: pgen.1007087.s011.xlsx-GISTIC-Unnamed_95
Genes (16): SLC25A33, NPDC1, KHDC4, NTM, ADAMTS17, C19orf38, SERPINI2, USP2, EPPIN-WFDC6, SRRM2, OR6F1, RAB4A, ZNF517, BTG4, LY6G5B, FYN

Column: pgen.1007087.s011.xlsx-GISTIC-Unnamed_96
Genes (15): PIK3CA, CARHSP1, OR2W3, GABBR1, NXPE4, WDR97, RABIF, OR2Z1, PCSK7, RETREG3, LZIC, CDON, BARHL1, LY6G6D, SYT11

Column: pgen.1007087.s011.xlsx-GISTIC-Unnamed_97
Genes (15): REXO4, PIK3CB, GPSM3, PERM1, KRT28, TTC12, HTR3B, TPSG1, CATSPERQ, GABRR1, SIDT2, RBBP5, SMG5, CERS3, OR2T8

Column: pgen.1007087.s011.xlsx-GISTIC-Unnamed_98
Genes (15): OR2T3, REN, SNAPIN, CFAP74, ZNF763, ZW10, SPATC1, PLD1, KCNT1, FKBPL, NKAPD1, KRT24, GABRR2, TRAPPC4, RAB26

Column: pgen.1007087.s011.xlsx-GISTIC-Unnamed_99
Genes (13): TMEM186, RGS7, THAP3, ZNF385C, RUSC1, SPA17, GCNT2, ZNF699, MMP20, OR2T29, PRDM12, PLOD2, SCN3B

Column: pgen.1007087.s011.xlsx-GISTIC-Unnamed_100
Genes (15): GJA1, LTAP1, CARD9, IRF2BP2, UBE4A, TMEM205, FXYD6, ZNF500, GSDMA, PLS1, RNPEP, SLC22A6, VPS11, MAFA, RPP21

Column: pgen.1007087.s011.xlsx-GISTIC-Unnamed_101
Genes (14): TEX12, EI24, RYR2, ATAT1, CHTOP, SLC22A8, COA6, DDX31, PLSCR1, GCLC, SIAE, C8orf82, RBP7, DECR2

Column: pgen.1007087.s011.xlsx-GISTIC-Unnamed_102
Genes (15): LRRC24, LCE2B, SNRPE, ACAP3, OR7G2, GLO1, C11orf71, CRTAM, CAVIN1, MRPL41, ZNF774, NRXN2, FEZ1, RNF39, PLXNA1

Column: pgen.1007087.s011.xlsx-GISTIC-Unnamed_103
Genes (13): SLC44A4, GLP1R, ARHGAP32, OR7G3, FADS2, SLC39A1, POLR2H, ROBO4, SRP9, EHMT1, TMPRSS4, UBE2J2, KLHL10

Column: pgen.1007087.s011.xlsx-GISTIC-Unnamed_104
Genes (13): GMDS, PUSL1, AIF1L, C2CD2L, MSL1, NXPE4, OR11L1, VWA7, MROH6, IFT46, LAMTOR2, PPP1R2, PITPNM1

Column: pgen.1007087.s011.xlsx-GISTIC-Unnamed_105
Genes (16): UCK1, TARBP1, SCX, MPIG6B, RIN1, FOXRED1, GMPR, B3GALT6, KIF7, PPP2R3A, KRT27, ZBTB7B, DSCAML1, RBM7, HAPSTR1, OR2L8

Column: pgen.1007087.s011.xlsx-GISTIC-Unnamed_106
Genes (15): PRKCI, TPRG1L, CCS, METTL25B, ZNF710, GNL1, SCN3B, MPZL2, UBN1, CNTN2, LY6G6C, NTNG2, KRT26, GRAMD1B, OR2AK2

Column: pgen.1007087.s011.xlsx-GISTIC-Unnamed_107
Genes (17): PRRC2B, LY6G5C, VPS11, PPAN-P2RY11, CDIP1, DPM3, PRXL2B, MROH1, TBCE, YAP1, GPLD1, HDDC3, OR2L3, RCE1, ARHGAP20, MASP1, KRT39

Column: pgen.1007087.s011.xlsx-GISTIC-Unnamed_108
Genes (14): USP28, GPR6, PRR3, OR2M2, SOX8, PLPP7, HYOU1, TGFB2, CRTAM, ACTRT2, PSMD2, KRTAP4-11, GON4L, NAALADL1

Column: pgen.1007087.s011.xlsx-GISTIC-Unnamed_109
Genes (13): ABCG4, DPP3, GPATCH4, GPR31, AMDHD2, MIB2, LEFTY2, PTX3, TMPRSS4, FIBCD1, OR2T33, KRTAP4-8, ATP5MG

Column: pgen.1007087.s011.xlsx-GISTIC-Unnamed_110
Genes (15): SAMD11, MSTO1, OR2M7, KRTAP2-2, KCNK7, ROBO3, TLR5, PRRT1, PAM16, CCDC183, GPX5, IFT46, RAP2B, ZNF878, ADAMTS8

Column: pgen.1007087.s011.xlsx-GISTIC-Unnamed_111
Genes (12): KRTAP9-1, EGFL8, GRIK2, OR2G6, RASGRP2, KIRREL1, NAGPA, RARRES1, PRDM10, CFAP68, GPR137B, TREH

Column: pgen.1007087.s011.xlsx-GISTIC-Unnamed_112
Genes (15): GDPGP1, CEP164, PHF13, ZGLP1, GRM1, TNNI1, YY1AP1, OR2T2, RNF26, CDK2AP2, RASA2, TNFRSF12A, TMEM141, SCX, DSCAML1

Column: pgen.1007087.s011.xlsx-GISTIC-Unnamed_113
Genes (14): CCDC166, RBP1, GRAMD1B, TCIRG1, IGSF9B, TRIM15, GRM4, TNNT2, POLR3K, CCDC27, NLRX1, OR4F6, UBE2Q1, OR2T5

Column: pgen.1007087.s011.xlsx-GISTIC-Unnamed_114
Genes (15): OR14I1, KRTAP4-9, SLC2A7, EXPH5, RBP2, GSTA1, TRIM40, SAPCD2, MSRB1, TP53BP2, MSANTD2, ASH1L, OR4F15, RTN3, USP28

Column: pgen.1007087.s011.xlsx-GISTIC-Unnamed_115
Genes (15): MUCL3, OR2T27, TMEM250, TRAF5, PHLDB1, CALML6, PKNOX2, RBM14, GSTA2, GNG13, RFC4, KRTAP4-7, LENEP, FAM174B, ALG9

Column: pgen.1007087.s011.xlsx-GISTIC-Unnamed_116
Genes (15): GSTA3, CDC42EP2, RHO, KCTD5, LRRC3C, TP53AIP1, ZNF559-ZNF177, SIK2, TSNAX, TMEM201, OR2T35, SLC50A1, UAP1L1, CLMP, PSORS1C1

Column: pgen.1007087.s011.xlsx-GISTIC-Unnamed_117
Genes (13): NXF1, RBFOX1, PSORS1C2, GSTA4, MAP1LC3C, NHERF4, FAAP20, UBQLN4, NCAPD3, USH2A, KRTAP16-1, ARRDC1, ABCG4

Column: pgen.1007087.s011.xlsx-GISTIC-Unnamed_118
Genes (12): KAT5, ZSCAN32, DPH7, PPP1R18, GTF2H4, RAB25, WNT9A, ATAD3C, ARHGEF12, JHY, RPL35A, ROBO3

Column: pgen.1007087.s011.xlsx-GISTIC-Unnamed_119
Genes (12): TRIM39-RPP21, HCFC1R1, RNF26, RPN1, SIK3, PGLYRP4, ZNF124, CCDC15, GUCA1A, TMEM203, OR13G1, ZNRD2

Column: pgen.1007087.s011.xlsx-GISTIC-Unnamed_120
Genes (12): TUBB, SLC30A1, RYK, ZMYND19, TTLL10, RHBG, DRAP1, TMPRSS5, SIRAL1, VSIG2, GUCA1B, LUC7L

Column: pgen.1007087.s011.xlsx-GISTIC-Unnamed_121
Genes (13): BACE1, TAF6L, MFRP, ALG1, NLRX1, ATP8B2, NACC2, TRA2B, NPHP4, H1-2, TTLL13, ZBTB12, BTG2

Column: pgen.1007087.s011.xlsx-GISTIC-Unnamed_122
Genes (11): C6orf136, PIERCE1, BCO2, PBXIP1, SHOX2, TRIM29, SCGB1D2, H3-4, NMRAL1, H1-3, MSANTD2

Column: pgen.1007087.s011.xlsx-GISTIC-Unnamed_123
Genes (10): LCN8, TMPRSS13, H1-4, SCGB1D1, S100A14, CLMP, SI, CADM1, TBC1D24, GNPAT

Column: pgen.1007087.s011.xlsx-GISTIC-Unnamed_124
Genes (12): H1-5, DYRK3, DIPK1B, NCR3, CASKIN1, NHERF4, C1orf174, YIF1A, POU2F3, BUD13, SIAH2, GATAD2B

Column: pgen.1007087.s011.xlsx-GISTIC-Unnamed_125
Genes (12): LY6G6F, CDC42BPA, HCN3, SLC34A3, TMEM25, HINFP, H1-6, KLHL17, CRAMP1, JHY, EHD1, ST6GAL1

Column: pgen.1007087.s011.xlsx-GISTIC-Unnamed_126
Genes (11): CAMSAP1, SKIL, TMEM240, RAB40C, CADM3, STIP1, CCDC15, REXO2, H2AC8, FYRD1, PPFIA4

Column: pgen.1007087.s011.xlsx-GISTIC-Unnamed_127
Genes (9): SLC2A2, PUS3, PGAP6, DEGS1, TMEM52, H2AC7, SF3B2, HAPLN2, UBASH3B

Column: pgen.1007087.s011.xlsx-GISTIC-Unnamed_128
Genes (11): MFRP, BCAN, H2BC5, CCDC85B, MAMDC4, SLC15A2, AGRN, CHTF18, DIXDC1, OR8B8, KMO

Column: pgen.1007087.s011.xlsx-GISTIC-Unnamed_129
Genes (11): RAB29, SFTA2, SEMA4A, SLCO2A1, GPR153, LCN6, JAM3, PRSS22, OR8G1, ZC3H12C, H2BC3

Column: pgen.1007087.s011.xlsx-GISTIC-Unnamed_130
Genes (12): INTS3, MUC21, AK8, ESAM, TAF1A, MLST8, H1-1, PLAAT3, TIMM8B, C1QTNF12, HLTF, TMPRSS13

Column: pgen.1007087.s011.xlsx-GISTIC-Unnamed_131
Genes (12): FDXACB1, FCRL2, STKLD1, RHBDF1, HCRTR2, OR8B2, MCCD1, PTGDR2, HES5, SOX2, EXO1, KIRREL3

Column: pgen.1007087.s011.xlsx-GISTIC-Unnamed_132
Genes (11): HDAC2, C11orf52, SAPCD1, ACAD8, FCMR, BUD13, SSR3, MRPL24, QSOX2, MMP25, ZP1

Column: pgen.1007087.s011.xlsx-GISTIC-Unnamed_133
Genes (11): KDM2A, TMEM25, SST, MAPKAPK2, C1QTNF5, PAQR6, HFE, RNF207, B3GAT1, CIAO3, BRD3OS

Column: pgen.1007087.s011.xlsx-GISTIC-Unnamed_134
Genes (9): RPUSD4, ATG2A, LCN12, TRIM46, HIVEP1, PANX3, GPR37L1, DCPS, HES3

Column: pgen.1007087.s011.xlsx-GISTIC-Unnamed_135
Genes (11): APOA5, TPSB2, PAXX, GGPS1, RNF223, GANAB, ZBTB44, FYRD1, HIVEP2, TF, FLAD1

Column: pgen.1007087.s011.xlsx-GISTIC-Unnamed_136
Genes (10): TFDP2, HS3ST6, OR6N2, CLCF1, THYN1, POU2AF3, UBASH3B, SOX13, TPRN, HLA-A

Column: pgen.1007087.s011.xlsx-GISTIC-Unnamed_137
Genes (10): FAM89B, DDX25, GLB1L2, TFRC, PIH1D2, PDIA2, OR6K2, IKBKE, HLA-B, FAM78A

Column: pgen.1007087.s011.xlsx-GISTIC-Unnamed_138
Genes (10): TMEM63A, ARPIN-AP3S2, UNKL, HLA-C, ISG20L2, NXPE1, QRFP, THPO, NTM, ESAM

Column: pgen.1007087.s011.xlsx-GISTIC-Unnamed_139
Genes (9): NXPE2, TOMM20, HLA-DMA, FCRL5, VPS26B, SEC62, GLT6D1, CDON, POLA2

Column: pgen.1007087.s011.xlsx-GISTIC-Unnamed_140
Genes (11): HLA-DMB, GLB1L3, FCRL4, TM4SF4, FLRT1, ANKRD65, JAML, URB2, PNPLA7, LMF1, SIDT2

Column: pgen.1007087.s011.xlsx-GISTIC-Unnamed_141
Genes (10): TRAPPC4, TIRAP, POGLUT3, CYSRT1, PRDX5, TMEM79, HLA-DOA, ANTKMT, TRH, CEP170

Column: pgen.1007087.s011.xlsx-GISTIC-Unnamed_142
Genes (11): C1QTNF5, MICA, MRPS34, SPA17, AQP10, ZC3H11A, LAYN, TRPC1, BRMS1, HLA-DOB, ENTPD8

Column: pgen.1007087.s011.xlsx-GISTIC-Unnamed_143
Genes (10): HLA-DPA1, PANX3, PYGO2, UPK1B, CATSPERZ, METRN, TMCC2, FXYD6, TTC36, CFAP77

Column: pgen.1007087.s011.xlsx-GISTIC-Unnamed_144
Genes (12): MUC22, APOA5, C11orf65, LPGAT1, ATL3, HLA-DPB1, UMPS, TMEM278, CNTN5, LCN15, NUP210L, METTL22

Column: pgen.1007087.s011.xlsx-GISTIC-Unnamed_145
Genes (10): AJM1, MPZL3, KIF14, SIAE, TMEM45B, THOC6, FNDC10, TKFC, MEX3A, CLRN1

Column: pgen.1007087.s011.xlsx-GISTIC-Unnamed_146
Genes (9): NXPE1, AKT3, HLA-DQA1, KREMEN2, OR8B12, GLMP, C11orf71, LRRC26, ZIC1

Column: pgen.1007087.s011.xlsx-GISTIC-Unnamed_147
Genes (10): MYMK, OR8G5, B3GAT3, ROBO4, PGLYRP3, CORO7, NXPE2, BPNT1, CNBP, HLA-DQA2

Column: pgen.1007087.s011.xlsx-GISTIC-Unnamed_148
Genes (10): OR10G8, ZNF148, SNRNP25, LCN9, TIMM17A, HLA-DQB1, SLC35F2, JAML, FCRL1, PPP1R14B

Column: pgen.1007087.s011.xlsx-GISTIC-Unnamed_149
Genes (9): LRRN2, TTC36, FCRL3, RAB39A, RAB7A, BSCL2, HLA-DQB2, ROGDI, OR10G9

Column: pgen.1007087.s011.xlsx-GISTIC-Unnamed_150
Genes (11): TDRD10, PATE1, BTG4, TMEM204, OR10S1, HLA-DRA, CDK11A, ZBTB18, KCNAB1, LCNL1, PRPF19

Column: pgen.1007087.s011.xlsx-GISTIC-Unnamed_151
Genes (10): FXR1, HLA-DRB1, SLC35E2B, OR6T1, ADAMTS15, LEFTY1, MACROD1, NXPE4, NAA60, SHE

Column: pgen.1007087.s011.xlsx-GISTIC-Unnamed_152
Genes (9): MPZL3, CIMIP2A, TTC12, HLA-DRB5, OR4D5, SAC3D1, DCST2, ATF7IP2, SOX14

Column: pgen.1007087.s011.xlsx-GISTIC-Unnamed_153
Genes (8): TBCEL, TSACC, BFSP2, SNX15, NKAPD1, SOHLH1, TEDC2, CAPN9

Column: pgen.1007087.s011.xlsx-GISTIC-Unnamed_154
Genes (9): KDM5B, RUVBL1, IQGAP3, RHOD, ELMOD1, TLCD5, HLA-E, OR4F29, HYLS1

Column: pgen.1007087.s011.xlsx-GISTIC-Unnamed_155
Genes (10): FOXRED1, NAXE, LCN10, FAHD1, HLA-F, SDCCAG8, TMEM218, EFEMP2, HEPACAM, TP63

Column: pgen.1007087.s011.xlsx-GISTIC-Unnamed_156
Genes (10): IL24, STPG3, KCNK4, PRSS27, OR10T2, CHRD, HLA-G, SCN3B, SLC37A2, OAF

Column: pgen.1007087.s011.xlsx-GISTIC-Unnamed_157
Genes (10): NRARP, VPS11, OR8B12, DUSP10, FAM234A, ANKK1, UBXN1, B4GALT4, OR6P1, HFE

Column: pgen.1007087.s011.xlsx-GISTIC-Unnamed_158
Genes (9): B3GALNT1, OR8G5, FAM163B, RNF214, TEX12, COG2, WDR24, OR10X1, KMT5B

Column: pgen.1007087.s011.xlsx-GISTIC-Unnamed_159
Genes (7): TMEM216, TRAF7, SNX4, PLEKHA6, CRTAM, OR10G8, OR10Z1

Column: pgen.1007087.s011.xlsx-GISTIC-Unnamed_160
Genes (9): TMPRSS4, BCL9L, OR6K6, TNFSF10, OR10G9, FLYWCH1, RBM34, HMGA1, SLC15A3

Column: pgen.1007087.s011.xlsx-GISTIC-Unnamed_161
Genes (10): FOXR1, CABP2, OR6N1, RNF224, HAGHL, OR10S1, GMPS, HSF2, KIF21B, IFT46

Column: pgen.1007087.s011.xlsx-GISTIC-Unnamed_162
Genes (9): DRC12, NUDT16L1, NR1I2, OR6T1, PRDM10, NFASC, S100A16, HSPA1A, TRMT112

Column: pgen.1007087.s011.xlsx-GISTIC-Unnamed_163
Genes (10): TMEM138, OR8D1, TTC34, HSPA1B, FBXO28, EIF2B5, OR4D5, DSCAML1, METTL26, CREB3L4

Column: pgen.1007087.s011.xlsx-GISTIC-Unnamed_164
Genes (9): TBCEL, MBD4, MCRIP2, LELP1, HSPA1L, CAMSAP2, GRAMD1B, C11orf24, OR8D2

Column: pgen.1007087.s011.xlsx-GISTIC-Unnamed_165
Genes (9): WDR74, DCST1, SRGAP2, H1-10, TLCD5, OR8B4, CEP126, HSP90AB1, SLX4

Column: pgen.1007087.s011.xlsx-GISTIC-Unnamed_166
Genes (10): MS4A12, LRRC71, SPATA19, RNF208, HTR1B, ABCB10, GNPTG, USP13, CENATAC, ARHGAP20

Column: pgen.1007087.s011.xlsx-GISTIC-Unnamed_167
Genes (10): TMEM225, HEPACAM, SDHAF2, USP28, ZNF281, DNLZ, GLYR1, KALRN, PYHIN1, HTR1E

Column: pgen.1007087.s011.xlsx-GISTIC-Unnamed_168
Genes (10): OAF, GLIS2, OR8D4, ID4, CLDN1, SSH3, OPN3, CARD18, ZBTB42, SPRR4

Column: pgen.1007087.s011.xlsx-GISTIC-Unnamed_169
Genes (9): PHLDA3, MAP3K13, AASDHPPT, RNF214, ZSCAN10, TMEM132A, TTC24, IFNGR1, POU2AF2

Column: pgen.1007087.s011.xlsx-GISTIC-Unnamed_170
Genes (7): SLC33A1, IGF2R, DSTYK, PKNOX2, PLAAT2, RHOT2, LCE4A

Column: pgen.1007087.s011.xlsx-GISTIC-Unnamed_171
Genes (9): KRTCAP2, VPS37C, COPB2, IL17A, ZNF598, TP53AIP1, RAB3GAP2, PLET1, BCL9L

Column: pgen.1007087.s011.xlsx-GISTIC-Unnamed_172
Genes (8): ADIPOQ, CCDC87, FOXR1, MMP27, CRTC2, IMPG1, BSX, LMOD1

Column: pgen.1007087.s011.xlsx-GISTIC-Unnamed_173
Genes (8): CHST2, DRC12, IRF4, SPSB3, OR6X1, PPP6R3, ABCG4, TRIM58

Column: pgen.1007087.s011.xlsx-GISTIC-Unnamed_174
Genes (9): TIGD7, OR6M1, OR8D1, ROBO3, STXBP5L, CDC42BPG, ITPR3, INTS7, S100A7A

Column: pgen.1007087.s011.xlsx-GISTIC-Unnamed_175
Genes (9): JARID2, OR10G4, OTUB1, RPUSD1, RNF7, RXFP4, OR8D2, AHCTF1, CFAP68

Column: pgen.1007087.s011.xlsx-GISTIC-Unnamed_176
Genes (9): KIFC1, OR10R2, OR10G7, FLYWCH2, PACS1, IQCB1, OR8B4, NSL1, RNF26

Column: pgen.1007087.s011.xlsx-GISTIC-Unnamed_177
Genes (8): KIF25, OR1C1, OR8B3, SIRAL1, VASN, LCE1A, RUBCN, SLC22A11

Column: pgen.1007087.s011.xlsx-GISTIC-Unnamed_178
Genes (8): OR2M4, KPNA5, GPR137, LCE1B, DYNC2H1, OR8A1, ECE2, TSR3

Column: pgen.1007087.s011.xlsx-GISTIC-Unnamed_179
Genes (8): TSC22D2, NLRX1, LCE1C, OR2L2, C11orf87, CABP4, LAMA2, WFIKKN1

Column: pgen.1007087.s011.xlsx-GISTIC-Unnamed_180
Genes (7): LCE1D, P2RY14, MSANTD2, LAMA4, NOXO1, CENATAC, CD248

Column: pgen.1007087.s011.xlsx-GISTIC-Unnamed_181
Genes (9): SMC4, OPTC, LCE1E, ALG9, HOATZ, CORO1B, CCDC78, LPA, TMEM225

Column: pgen.1007087.s011.xlsx-GISTIC-Unnamed_182
Genes (8): RPS6KC1, LCE1F, SCYL1, ZG16B, LTA, OR8D4, CLMP, ABCC5

Column: pgen.1007087.s011.xlsx-GISTIC-Unnamed_184
Genes (8): MARCKS, PAQR4, BSX, POLD4, TNK2, UTP25, JHY, LCE2C

Column: pgen.1007087.s011.xlsx-GISTIC-Unnamed_185
Genes (8): OR6X1, LCE2D, ALG3, ANKS3, MS4A7, TAF5L, CCDC15, MAK

Column: pgen.1007087.s011.xlsx-GISTIC-Unnamed_186
Genes (7): MS4A5, MAN1A1, LCE3A, UBALD1, OR6M1, KCNMB2, PDGFD

Column: pgen.1007087.s011.xlsx-GISTIC-Unnamed_187
Genes (6): KLC2, MAS1, OR10G4, TMPRSS5, STAG1, DISC1

Column: pgen.1007087.s011.xlsx-GISTIC-Unnamed_188
Genes (9): TEKT5, TUT1, FLVCR1, MCM3, IGF2BP2, BLID, PEAR1, OR10G7, PUS3

Column: pgen.1007087.s011.xlsx-GISTIC-Unnamed_189
Genes (9): MFRP, MRPL11, OR8B3, MDFI, CFAP141, CLDN16, HEPN1, RNF151, UBE2T

Column: pgen.1007087.s011.xlsx-GISTIC-Unnamed_190
Genes (9): ZFTA, JAM3, POLQ, ME1, PRR35, OR8A1, VHLL, CLDN25, CNIH4

Column: pgen.1007087.s011.xlsx-GISTIC-Unnamed_191
Genes (7): MEA1, OR10K2, ALDH1L1, PYCR2, LRFN4, FBXL16, BCO2

Column: pgen.1007087.s011.xlsx-GISTIC-Unnamed_192
Genes (7): AHNAK, ARHGAP42, NENF, PDIA5, PATE2, MAP3K4, OR10K1

Column: pgen.1007087.s011.xlsx-GISTIC-Unnamed_193
Genes (8): OR6Y1, MAP3K5, ZNF597, IL19, TMEM223, TOPBP1, PATE4, TMPRSS13

Column: pgen.1007087.s011.xlsx-GISTIC-Unnamed_194
Genes (7): G0S2, OR6K3, FSTL1, DCUN1D5, BICDL2, TMEM109, MEP1A

Column: pgen.1007087.s011.xlsx-GISTIC-Unnamed_195
Genes (7): MRPL3, SNX19, C16orf89, MSANTD4, MICB, IL20, CCDC86

Column: pgen.1007087.s011.xlsx-GISTIC-Unnamed_196
Genes (6): MLN, KIRREL3, ETV3L, PDCD10, RRP15, DNAAF8

Column: pgen.1007087.s011.xlsx-GISTIC-Unnamed_197
Genes (7): DESI2, AFDN, RNF13, KPRP, TOP6BL, BUD13, EEF2KMT

Column: pgen.1007087.s011.xlsx-GISTIC-Unnamed_198
Genes (7): MGLL, LCE6A, TMEM25, ADIPOR1, MOCS1, WDR90, NAA40

Column: pgen.1007087.s011.xlsx-GISTIC-Unnamed_199
Genes (8): BLID, RPUSD4, ZBTB3, EME2, MRAS, SCCPDH, PRR9, MOG

Column: pgen.1007087.s011.xlsx-GISTIC-Unnamed_200
Genes (6): TRIM17, CPSF7, MSH5, COPG1, NLRC3, FYRD1

Column: pgen.1007087.s011.xlsx-GISTIC-Unnamed_201
Genes (9): POU5F1B, KCTD3, HEPN1, ASRGL1, SLITRK3, MEIOB, UBASH3B, MMUT, FXYD6-FXYD2

Column: pgen.1007087.s011.xlsx-GISTIC-Unnamed_202
Genes (6): NLGN1, DTL, TMEM134, PRSS33, CFAP300, MYB

Column: pgen.1007087.s011.xlsx-GISTIC-Unnamed_203
Genes (6): MYO6, NPW, MUS81, CYB5R1, DIXDC1, NCBP2

Column: pgen.1007087.s011.xlsx-GISTIC-Unnamed_204
Genes (6): ARID4B, INTS5, PLCH1, RPL10A, BRICD5, ZC3H12C

Column: pgen.1007087.s011.xlsx-GISTIC-Unnamed_205
Genes (7): NEDD9, PGP, EGLN1, GLB1L2, UNC93B1, PATE3, TMCC1

Column: pgen.1007087.s011.xlsx-GISTIC-Unnamed_206
Genes (6): GREP1, TNIK, RAB1B, MAP10, ESAM, NEU1

Column: pgen.1007087.s011.xlsx-GISTIC-Unnamed_207
Genes (5): LAX1, NFKBIE, MCF2L2, ALKBH8, C11orf68

Column: pgen.1007087.s011.xlsx-GISTIC-Unnamed_208
Genes (5): MS4A8, NHLRC4, FDXACB1, NFKBIL1, PLXND1

Column: pgen.1007087.s011.xlsx-GISTIC-Unnamed_209
Genes (6): FERMT3, NFYA, C11orf52, SUSD4, UQCC4, ATP11B

Column: pgen.1007087.s011.xlsx-GISTIC-Unnamed_210
Genes (7): TMEM114, VPS26B, KIF26B, DNAJC13, TRPT1, KPLCE, NMBR

Column: pgen.1007087.s011.xlsx-GISTIC-Unnamed_211
Genes (6): GLB1L3, GPATCH2, U2SURP, JMJD8, RBM4B, NQO2

Column: pgen.1007087.s011.xlsx-GISTIC-Unnamed_212
Genes (7): HEATR1, FXYD6-FXYD2, VPS8, NOTCH4, FRMD8, TIRAP, C16orf96

Column: pgen.1007087.s011.xlsx-GISTIC-Unnamed_213
Genes (5): CARD16, PRSS41, NT5E, KLHDC8A, RNASEH2C

Column: pgen.1007087.s011.xlsx-GISTIC-Unnamed_214
Genes (5): C1QTNF5, ETNK2, ACAP2, EIF1AD, OPRM1

Column: pgen.1007087.s011.xlsx-GISTIC-Unnamed_215
Genes (7): PMF1-BGLAP, C1QTNF8, PRKN, PACC1, ANAPC13, TMEM123, NUDT22

Column: pgen.1007087.s011.xlsx-GISTIC-Unnamed_216
Genes (6): PTX4, ARMC8, PANX3, YOD1, PBX2, SYVN1

Column: pgen.1007087.s011.xlsx-GISTIC-Unnamed_217
Genes (5): APOA5, MS4A14, WWTR1, BATF3, PCMT1

Column: pgen.1007087.s011.xlsx-GISTIC-Unnamed_218
Genes (5): TIPARP, SLC30A10, TMEM45B, LGALS12, PDCD2

Column: pgen.1007087.s011.xlsx-GISTIC-Unnamed_219
Genes (5): POU2AF3, ENPP1, IARS2, UBXN7, GAL3ST3

Column: pgen.1007087.s011.xlsx-GISTIC-Unnamed_221
Genes (6): NXPE1, HHAT, SYT12, CCDC154, PEX6, FAM162A

Column: pgen.1007087.s011.xlsx-GISTIC-Unnamed_222
Genes (6): ENAH, NXPE2, ACY3, PCOLCE2, PEX7, C16orf90

Column: pgen.1007087.s011.xlsx-GISTIC-Unnamed_223
Genes (5): SEC22A, PGC, JAML, CDCA5, NUP133

Column: pgen.1007087.s011.xlsx-GISTIC-Unnamed_225
Genes (5): PGM3, FETUB, KBTBD3, INAVA, SLC22A9

Column: pgen.1007087.s011.xlsx-GISTIC-Unnamed_226
Genes (5): SERTAD4, NPHP3, CWF19L2, BATF2, PHF1

Column: pgen.1007087.s011.xlsx-GISTIC-Unnamed_227
Genes (5): SERPINB6, ERO1B, SLC22A12, ATP2C1, POGLUT3

Column: pgen.1007087.s011.xlsx-GISTIC-Unnamed_228
Genes (6): LAMP3, LAYN, FMN2, SERPINB9, CEMP1, CATSPER1

Column: pgen.1007087.s011.xlsx-GISTIC-Unnamed_229
Genes (6): TTC36, KCNMB3, SMYD2, PIM1, TVP23A, PLAAT5

Column: pgen.1007087.s011.xlsx-GISTIC-Unnamed_230
Genes (5): PATE1, SPINDOC, PKHD1, SERP1, LHX9

Column: pgen.1007087.s011.xlsx-GISTIC-Unnamed_231
Genes (5): GOLIM4, C11orf65, GPHA2, PLAGL1, COQ8A

Column: pgen.1007087.s011.xlsx-GISTIC-Unnamed_232
Genes (5): PLG, ZNF695, ACAD9, MS4A15, ADAMTS15

Column: pgen.1007087.s011.xlsx-GISTIC-Unnamed_233
Genes (5): MPZL3, VWCE, ASTE1, GJC2, PLN

Column: pgen.1007087.s011.xlsx-GISTIC-Unnamed_235
Genes (5): POU3F2, GPR171, SAXO4, HYLS1, SIPA1L2

Column: pgen.1007087.s011.xlsx-GISTIC-Unnamed_236
Genes (5): TMEM218, ZP4, TIGD3, SEC61A1, POU5F1

Column: pgen.1007087.s011.xlsx-GISTIC-Unnamed_237
Genes (5): LRRN4CL, SLC37A2, RHOU, PPARD, SCHIP1

Column: pgen.1007087.s011.xlsx-GISTIC-Unnamed_238
Genes (5): KLHL12, OR8B12, PPP1R10, PIK3R4, HNRNPUL2

Column: pgen.1007087.s011.xlsx-GISTIC-Unnamed_239
Genes (5): LGR6, PELI3, PODXL2, PPP2R5D, OR8G5

Column: pgen.1007087.s011.xlsx-GISTIC-Unnamed_241
Genes (5): COMMD2, EHBP1L1, PRIM2, OR10G9, GREM2

Column: pgen.1007087.s011.xlsx-GISTIC-Unnamed_242
Genes (5): NUCKS1, OR10S1, PKIB, SNX32, A4GNT

Column: pgen.1007087.s011.xlsx-GISTIC-Unnamed_243
Genes (5): TSGA10IP, DBR1, ACBD3, OR6T1, MAPK13

Column: pgen.1007087.s011.xlsx-GISTIC-Unnamed_244
Genes (5): CNIH2, ZNF639, PRL, OR4D5, SMYD3

Column: pgen.1007087.s011.xlsx-GISTIC-Unnamed_245
Genes (5): CORO7-PAM16, ZDHHC24, CLDN18, PSMB1, TBCEL

Column: pgen.1007087.s011.xlsx-GISTIC-Unnamed_246
Genes (5): PSMB8, TIMMDC1, TLCD5, ARV1, C11orf86

Column: pgen.1007087.s011.xlsx-GISTIC-Unnamed_247
Genes (5): NUDT8, AIDA, SPATA19, RSRC1, PSMB9

Column: pgen.1007087.s011.xlsx-GISTIC-Unnamed_248
Genes (5): EML3, HEPACAM, PLA1A, PTK7, JMJD4

Column: pgen.1007087.s011.xlsx-GISTIC-Unnamed_249
Genes (5): AMOTL2, TMEM151A, PTPRK, OAF, C1orf116

Column: pgen.1007087.s011.xlsx-GISTIC-Unnamed_251
Genes (5): PEX5L, ANKK1, MAJIN, TTC13, PRPH2

Column: pgen.1007087.s011.xlsx-GISTIC-Unnamed_252
Genes (5): REV3L, PGBD5, SLC25A45, RNF214, RAB6B

Column: pgen.1007087.s011.xlsx-GISTIC-Unnamed_255
Genes (5): DNAJB11, CCDC88B, FOXR1, VASH2, RING1

Column: pgen.1007087.s011.xlsx-GISTIC-Unnamed_256
Genes (5): ZNF669, TTC9C, P2RY13, DRC12, BRD2

Column: pgen.1007087.s011.xlsx-GISTIC-Unnamed_257
Genes (5): RNF5, OR8D1, PCNX2, SLC22A24, IL20RB

Column: pgen.1007087.s011.xlsx-GISTIC-Unnamed_259
Genes (5): ROS1, DCUN1D1, OR8B4, TRAF3IP3, ANKRD13D

Column: pgen.1007087.s011.xlsx-GISTIC-Unnamed_263
Genes (5): RPS18, CENATAC, TBC1D10C, TRIM11, PARP14

Column: pgen.1007087.s011.xlsx-GISTIC-Unnamed_265
Genes (5): RXRB, OR8D4, SLC22A25, DDX59, KLHL24

Column: pgen.1007087.s011.xlsx-GISTIC-Unnamed_266
Genes (5): RASSF5, SLC41A3, POU2AF2, SLC22A10, VPS52

Column: pgen.1007087.s011.xlsx-GISTIC-Unnamed_268
Genes (5): PLET1, LRRC10B, SRSF3, MSL2, SPRTN

Column: pgen.1007087.s011.xlsx-GISTIC-Unnamed_269
Genes (5): BSX, FCAMR, GPR152, TBCCD1, SGK1

Column: pgen.1007087.s011.xlsx-GISTIC-Unnamed_271
Genes (5): PCNX3, NTPCR, OR6M1, SKIC2, SLC25A36

Column: pgen.1007087.s011.xlsx-GISTIC-Unnamed_272
Genes (5): DRC8, P3H2, OR10G4, SCGB1D4, SLC17A1

Column: pgen.1007087.s011.xlsx-GISTIC-Unnamed_276
Genes (5): SMPD2, C11orf87, MS4A13, PARL, ZNF496

Column: pgen.1007087.s011.xlsx-GISTIC-Unnamed_278
Genes (5): PGA4, HOATZ, MFN1, SOD2, PPP1R15B

Column: pgen.1007087.s011.xlsx-GISTIC-Unnamed_283
Genes (5): ELOVL4, EIF5A2, ANGEL2, SNX19, CSKMT
